Gene lists read by software from the paper's tables and supplementary files (Rummagene). Names were converted to human gene symbols, whatever the organism studied; row order is not kept.

Genes (13): CCL20 CCR7 CXCL1 CXCL10 CXCL8 CXCL9 CXCR4 IRF7 IVL MMP9 S100A7 SPRR1B STAT1
Column: fgene-12-606065.nxml--Gene_symbols
Caption: total of 13 genes (degree ≥ 20) was identified as hub genes (Figure 1D). **Table 1**  Details of 13 hub genesCXCL8MMP9CXCL10STAT1CXCL1S100A7CCL20CXCL9IRF7IVLCXCR4SPRR1BCCR7

Paper: PMC7886814
